Paper: PMC8531361
Gene lists read by software from the paper's tables and supplementary files (Rummagene). Names were converted to human gene symbols, whatever the organism studied; row order is not kept.

Column: 41467_2021_26308_MOESM13_ESM.xlsx-Fig3f-Unnamed_0
Genes (6): NRAS, TP53, DNMT3A, NPM1, KIT, TET2

Column: 41467_2021_26308_MOESM13_ESM.xlsx-Fig4e-Unnamed_0; 41467_2021_26308_MOESM6_ESM.xlsx-Supplementary_Data_5-Table_S8_Pan_cancer_panel_test_results_for_the_16_clinical_samples
Caption: Supplementary Data 5
Genes (24): RAF1, ERBB2, GNAS, ATM, EGFR, BRAF, CCND1, PIK3CA, KIT, STK11, FBXW7, EZH2, NRAS, PDGFRA, MET, FLT3, TP53, RET, ROS1, APC, MLH1, MAP2K1, JAK1, KRAS

Column: 41467_2021_26308_MOESM9_ESM.xlsx-Supplementary_Data_8-Table_S12_Coverage_by_genes_and_codons_tested_for_adequate_amplicons_in_conventional_NGS_panel_used_for_AML_clinical_samples
Caption: CA, USA. The NGS panels included genes frequently affected in hematologic malignancies (panels of 2**8**)  Supplementary Data 8
Genes (101): KLHL6, IL2RG, SMC3, SMC1A, U2AF2, KIT, U2AF1, NF1, SUZ12, CBL, TERT, BRINP3, MAP2K1, KDR, JAK3, IKZF2, CEBPA, ERBB2, PRPF40B, JAK1, PIK3CA, GNAS, STAT3, ETV6, AKT1, SH2B3, ETNK1, IDH2, XPO1, PTPN11, TET2, STAG1, GNA11, ANKRD26, MPL, SF3B1, GATA1, CUX1, CSF3R, SF1, BCORL1, PML, EED, WT1, STAG2, ABL1, CREBBP, CSF1R, VHL, IDH1, FGFR1, APC, PDGFRA, BRAF, MYD88, KDM6A, MDM2, PIGA, ZRSR2, NPM1, STAT5A, RAD21, ERBB4, CDH1, KRAS, SF3A1, IL7R, FLT3, PHF6, JAK2, SRSF2, CBLB, CTNNB1, RUNX1, RARA, MLH1, HRAS, FGFR2, CALR, EGFR, BCOR, PTEN, DNMT3A, FGFR3, NOTCH1, ATM, DDX41, FBXW7, CRLF2, GATA2, STAT5B, MET, SETBP1, ASXL1, EZH2, GFI1, GNAQ, PAX5, HNRNPK, ELANE, CBLC
